Gene lists read by software from the paper's tables and supplementary files (Rummagene). Names were converted to human gene symbols, whatever the organism studied; row order is not kept.

Genes (47): ADA, AXIN1, CCL11, CCL19, CCL20, CCL23, CCL25, CCL28, CCL3, CCL4, CD244, CD40, CD5, CD6, CD8A, CDCP1, CST5, CX3CL1, CXCL1, CXCL10, CXCL11, CXCL5, CXCL6, CXCL8, CXCL9, DNER, GDNF, HGF, IL10, IL18, IL6, IL7, KITLG, LTA, OSM, SIRT2, SLAMF1, STAMBP, SULT1A1, TNF, TNFRSF11B, TNFRSF9, TNFSF10, TNFSF11, TNFSF12, TNFSF14, VEGFA
Column: Table_1.docx-0-Marker
Caption: trajectories in PC2 was further explored among the 36 markers with loadings >0.1 (see **Supplementary Table 1**)  Inflammatory markers (serum) explored for group differences in PCA  Click here for additional data file

Paper: PMC9301672
